Gene lists read by software from the paper's tables and supplementary files (Rummagene). Names were converted to human gene symbols, whatever the organism studied; row order is not kept.

Genes (69): ARNT2 CASP2 CASR CBX4 CEACAM8 CHFR CLPP CREBBP CUBN DGKH DIP2C DNM1L DOCK2 DOCK8 DRD4 DYNC2H1 DYSF EDNRB ETV6 EXOSC3 F11 FBXW7 GLI2 GRHPR HMOX2 HPSE IKBKB IL20 IL2RB IL5RA INMT IP6K1 ITGB2 JAK3 MAPK3 MASP2 MET MLH1 MLYCD MTOR NGF NLRP13 OBSCN OR2AG2 PIGQ POLM RELA RELN RNF213 RPS6KA2 SERPINA1 SERPINA12 SERPINA4 SLC6A4 SLC7A5 SLC9A9 SPP1 SPTAN1 STK4 TCF7L1 TICAM1 TNC TP53BP1 TPH2 TRAF3 TREM2 TUT1 USP10 UVSSA
Column: 13195_2025_Article_1946.nxml-Table_2-Gene_ID

Paper: PMC12849591
